Gene lists read by software from the paper's tables and supplementary files (Rummagene). Names were converted to human gene symbols, whatever the organism studied; row order is not kept.

Genes (16): CD27 KLRG1 CD4 ITGAE TNFRSF9 CD8A LAMP1 CD40LG IL7R CCR7 CD28 CXCR6 CXCR3 TIA1 CD69 PTPRC
Column: 12974_2022_2611_MOESM6_ESM.docx-0-Table_S1_Characteristics_antibodies_used_in_this_study
Caption: directed to the following cell surface markers: CD3, CD4, CD8, CD27, CD28, CD45, CD45RA, CD**6**  Additional file 6: Table S1. Characteristics antibodies used in this study

Genes (8): CD69 CXCR3 IL7R CCR7 ITGAE CD27 CXCR6 CD28
Column: 12974_2022_2611_MOESM7_ESM.docx-0-Marker
Caption: others previously to digest human tissues such as lung, brain and TG [8, 20, 23–2**7**]  Additional file 7: Table S2. Markers of human T-cell differentiation

Paper: PMC9535861
